Gene lists read by software from the paper's tables and supplementary files (Rummagene). Names were converted to human gene symbols, whatever the organism studied; row order is not kept.

Genes (16): RPS16, RPS19, RPS18, RPS26, RPS5, RPS21, RPS24, RPS25, RPS17, RPS27, RPS15, PSMD1, RPS23, RPS20, RPS13, RPS28
Column: 415_2020_10353_MOESM2_ESM.docx-0-Table
Caption: Supplementary file 2 (PDF 173 KB)

Paper: PMC8739295
